Source: Rummagene, which extracts columns of genes from supplementary tables. Genes are given as human symbols even where the study used another organism, and not in the table's order.

Genes (9): CSF2RA, CSF3R, EGFR, EPHB4, FGF1, FGF2, IGF1, IGFBP2, NTRK2
Column: v1.xml-Table_1-Gene_Name

Paper: PMC3674842
